Paper: PMC4998046
Gene lists read by software from the paper's tables and supplementary files (Rummagene). Names were converted to human gene symbols, whatever the organism studied; row order is not kept.

Column: v1.xml-Table_1-Gene
Genes (8): AKT2, AXL, CCNE1, CDKN2A, CDKN2B, MDM2, NFKBIA, NKX2-1
